Source: Rummagene, which extracts columns of genes from supplementary tables. Genes are given as human symbols even where the study used another organism, and not in the table's order.

Genes (5): CDK7 ERCC2 ERCC3 POLR2A DDX1
Column: gkaf745_supplemental_file.pdf-4-TFIIEβ

Genes (6): DDX1 CDK7 CCNH ERCC2 SFPQ NONO
Column: gkaf745_supplemental_file.pdf-8-XPB

Paper: PMC12319539
